Paper: PMC11473359 (part 3 of 3)
Source: Rummagene, which extracts columns of genes from supplementary tables. Genes are given as human symbols even where the study used another organism, and not in the table's order.

Column: 44161_2024_545_MOESM2_ESM.xlsx-Table_11-Table_11_The_association_of_genetically_predicted_levels_of_proteins_with_the_risk_of_HF_by_MR
Genes (1702): AAMDC, AARSD1, ABL1, ABO, ACAA1, ACADM, ACADSB, ACAN, ACE, ACHE, ACOX1, ACP1, ACP5, ACRBP, ACRV1, ACTA2, ACVRL1, ACY3, ACYP1, ADA, ADA2, ADAM12, ADAM15, ADAM23, ADAM8, ADAMTS1, ADAMTS13, ADAMTS15, ADAMTS16, ADAMTS4, ADAMTS8, ADAMTSL2, ADAMTSL5, ADD1, ADGRB3, ADGRD1, ADGRE1, ADGRE2, ADGRE5, ADGRG1, ADH1B, ADH4, ADIPOQ, AFAP1, AFP, AGER, AGR2, AGRN, AGRP, AGT, AGXT, AHCY, AHNAK, AHNAK2, AHSG, AIF1, AIF1L, AK1, AKR1B1, AKR1C4, AKR7L, AKT3, ALCAM, ALDH1A1, ALDH3A1, ALDH5A1, ALPP, AMBN, AMN, AMOTL2, AMY2A, AMY2B, ANG, ANGPT1, ANGPT2, ANGPTL1, ANGPTL2, ANGPTL3, ANGPTL4, ANKMY2, ANKRD54, ANPEP, ANXA1, ANXA10, ANXA11, ANXA2, ANXA4, ANXA5, AOC1, AOC3, AP1G2, AP3B1, APBB1IP, APCS, APEX1, APOA1, APOA2, APOA4, APOBR, APOD, APOE, APOF, APOH, APOL1, APOM, APP, APPL2, APRT, AREG, ARFIP1, ARG1, ARHGAP25, ARHGAP45, ARHGEF10, ARHGEF5, ARL2BP, ARSA, ARSB, ART3, ART5, ASAH1, ASAH2, ASGR1, ASGR2, ASPN, ASRGL1, ATP5IF1, ATP6V1G2, ATRAID, ATRN, ATXN10, ATXN3, AXIN1, AXL, AZU1, B3GNT7, B4GALT1, B4GAT1, BACC1, BACH1, BAG3, BAIAP2, BAMBI, BANK1, BCAM, BCAN, BCAT1, BCHE, BCL2, BCL2L15, BDNF, BGLAP, BID, BIN2, BLMH, BLNK, BMP6, BMPER, BNIP3L, BOC, BOLA1, BPIFA2, BPIFB1, BPIFB2, BRSK2, BSG, BST1, BST2, BTC, BTD, BTN1A1, BTN2A1, BTN3A2, C1QA, C1QL2, C1QTNF1, C1QTNF5, C1QTNF6, C1QTNF9, C1orf116, C1orf56, C2, C2CD2L, C2orf69, C3, C4BPB, C5, C6orf58, C7, C8B, CA1, CA11, CA12, CA13, CA2, CA3, CA4, CA5A, CA6, CACNB3, CACYBP, CALB2, CALCA, CALCB, CALCOCO1, CALCOCO2, CAMKK1, CANT1, CAPG, CARHSP1, CASP1, CASP10, CASP3, CASP7, CASP8, CASP9, CAT, CBLN4, CBS, CCDC134, CCDC50, CCDC80, CCER2, CCL11, CCL13, CCL14, CCL15, CCL16, CCL17, CCL18, CCL19, CCL2, CCL20, CCL21, CCL23, CCL24, CCL25, CCL26, CCL27, CCL28, CCL3, CCL4, CCL5, CCL7, CCL8, CCN1, CCN2, CCN3, CCN4, CCND2, CCS, CD101, CD109, CD14, CD164, CD164L2, CD177, CD200, CD200R1, CD207, CD209, CD22, CD226, CD27, CD274, CD276, CD28, CD2AP, CD300A, CD300C, CD300E, CD300LF, CD300LG, CD302, CD33, CD34, CD36, CD38, CD4, CD40, CD46, CD48, CD5, CD55, CD58, CD59, CD5L, CD6, CD7, CD72, CD74, CD79B, CD80, CD83, CD86, CD8A, CD93, CDA, CDC27, CDCP1, CDH1, CDH15, CDH2, CDH23, CDH5, CDH6, CDHR1, CDHR5, CDKN1A, CDNF, CDSN, CEACAM1, CEACAM16, CEACAM19, CEACAM20, CEACAM21, CEACAM5, CEACAM6, CEACAM8, CEBPB, CELA3A, CELSR2, CEMIP2, CENPF, CEP112, CEP152, CEP170, CEP20, CEP43, CEP85, CERT1, CES1, CETN3, CFB, CFC1, CFD, CFH, CFHR2, CFHR4, CFHR5, CFI, CGA, CGREF1, CHAC2, CHCHD10, CHCHD6, CHGA, CHGB, CHI3L1, CHIT1, CHL1, CHLSN, CHMP1A, CHMP6, CIAPIN1, CILP, CKAP4, CLEC10A, CLEC11A, CLEC12A, CLEC14A, CLEC1A, CLEC1B, CLEC3B, CLEC4G, CLEC4M, CLEC5A, CLEC7A, CLGN, CLIC5, CLIP2, CLMP, CLPS, CLU, CLUL1, CMC1, CNDP1, CNP, CNPY4, CNTN1, CNTN2, CNTN3, CNTN4, CNTN5, CNTNAP2, CNTNAP4, COCH, COL15A1, COL18A1, COL24A1, COL28A1, COL2A1, COL4A1, COL5A1, COL6A3, COMMD1, COMP, COMT, COQ7, CPA1, CPA4, CPB1, CPB2, CPE, CPM, CPOX, CPPED1, CPTP, CPVL, CPXM1, CPXM2, CR1, CR2, CRACR2A, CRADD, CREG1, CRELD1, CRELD2, CRH, CRHBP, CRIM1, CRIP2, CRIPTO, CRISP2, CRISP3, CRNN, CRTAC1, CRTAM, CRYBB1, CRYBB2, CRYGD, CRYM, CRYZL1, CSF1, CSF2, CSF2RB, CSF3, CSF3R, CSPG4, CST1, CST3, CST5, CST6, CST7, CSTB, CTBS, CTF1, CTRB1, CTRL, CTSB, CTSC, CTSD, CTSE, CTSF, CTSO, CTSS, CTSV, CWC15, CX3CL1, CXADR, CXCL1, CXCL10, CXCL11, CXCL12, CXCL13, CXCL14, CXCL17, CXCL5, CXCL6, CXCL8, CXCL9, CYB5R2, CYTL1, DAG1, DAPK2, DAPP1, DBH, DBI, DBN1, DBNL, DCBLD2, DCC, DCN, DCTD, DCTPP1, DCXR, DDAH1, DDC, DDHD2, DDI2, DDT, DGCR6, DHRS4L2, DKK1, DKK3, DKK4, DKKL1, DLK1, DLL1, DNAJA4, DNAJB1, DNAJB14, DNAJB6, DNER, DNM1, DNMBP, DNPH1, DOC2B, DOK2, DPEP1, DPP10, DPP4, DPP6, DPT, DPY30, DRAXIN, DSC2, DSCAM, DSG2, DSG3, DSG4, DTD1, DTX3, DTYMK, DUSP29, DXO, EBAG9, ECHDC3, ECHS1, ECI2, ECM1, EDAR, EDDM3B, EDIL3, EDN1, EFEMP1, EFHD1, EFNA1, EGF, EGFL7, EGFLAM, EGFR, EGLN1, EHBP1, EHD3, EIF2AK2, EIF2AK3, EIF4G3, EIF5, ELN, ELOA, ENAH, ENDOU, ENG, ENO3, ENPEP, ENPP2, ENPP5, ENPP6, ENPP7, ENSA, ENTPD5, ENTPD6, ENTR1, EPGN, EPHA1, EPHA2, EPHA4, EPHB6, EPHX2, EPPK1, EPS8L2, ERBB2, ERBB4, ERC2, ERI1, ERMAP, ERN1, ESM1, ESYT2, EVI5, EXTL1, F11, F11R, F12, F13B, F2, F2R, F3, F7, FABP1, FABP2, FABP3, FABP4, FABP5, FABP6, FABP9, FADD, FAM13A, FAM171B, FAM20A, FAM3B, FAM3C, FAM3D, FAP, FARSA, FAS, FASLG, FBLN2, FBN2, FBP1, FCAMR, FCAR, FCER1A, FCER2, FCGR2A, FCGR2B, FCN2, FCRL1, FCRL2, FCRL3, FCRL5, FCRL6, FCRLB, FDX1, FES, FGF2, FGF21, FGF23, FGF5, FGFBP1, FGFBP2, FGFBP3, FGFR2, FGFR4, FGL1, FGR, FHIT, FIS1, FKBP1B, FKBP4, FKBP5, FLRT2, FLT3, FLT4, FN1, FNDC1, FNTA, FOLH1, FOLR2, FOXJ3, FOXO1, FRZB, FSHB, FST, FSTL1, FSTL3, FUCA1, FUOM, FURIN, FUT1, FUT8, FXN, FXYD5, GAL, GALNT10, GALNT2, GALNT3, GALNT5, GART, GAS2, GAS6, GASK1A, GATD3, GBP1, GBP2, GC, GCHFR, GCLM, GCNT1, GDF15, GDNF, GFAP, GFER, GFRA1, GFRA2, GFRA3, GFRAL, GGACT, GGCT, GGH, GGT1, GGT5, GHR, GHRL, GIMAP7, GIMAP8, GIP, GIPC2, GIPC3, GIT1, GLB1, GLO1, GLRX, GLRX5, GLT8D2, GM2A, GMFG, GNLY, GNPDA1, GNPDA2, GOLGA3, GOLM2, GORASP2, GP5, GP6, GPA33, GPC1, GPC5, GPHA2, GPIHBP1, GPNMB, GPR158, GPR15LG, GPR37, GPRC5C, GRAP2, GRHPR, GRIK2, GRK5, GRN, GRP, GRPEL1, GSR, GSTA1, GSTA3, GSTP1, GSTT2B, GYS1, GZMA, GZMB, HADH, HAVCR1, HBEGF, HBQ1, HBZ, HCLS1, HDDC2, HDGF, HDGFL2, HEBP1, HEG1, HEXIM1, HGF, HGFAC, HIP1R, HJV, HLA-A, HLA-DRA, HLA-E, HMBS, HMCN2, HMOX1, HMOX2, HNMT, HPGDS, HPSE, HRG, HS1BP3, HS3ST3B1, HS6ST1, HSBP1, HSD17B14, HSDL2, HSPA2, HSPG2, HYAL1, HYOU1, ICAM1, ICAM2, ICAM3, ICAM4, ICAM5, ICOSLG, IDI2, IDO1, IDUA, IFI30, IFIT3, IFNAR1, IFNGR1, IFNGR2, IFNL1, IFNLR1, IGDCC4, IGF1R, IGF2R, IGFBP1, IGFBP2, IGFBP4, IGFBP6, IGFBP7, IGFBPL1, IGSF21, IGSF3, IGSF8, IGSF9, IL10, IL10RA, IL10RB, IL12B, IL12RB1, IL15RA, IL16, IL17C, IL17D, IL17F, IL17RA, IL17RB, IL18, IL18BP, IL18R1, IL19, IL1R1, IL1R2, IL1RAP, IL1RN, IL20RB, IL22, IL22RA1, IL2RA, IL31RA, IL32, IL33R, IL34, IL36A, IL36G, IL36R, IL4R, IL5RA, IL6R, IL7, IL7R, IMMT, IMPA1, ING1, INHBB, INHBC, INPP5D, INSL3, INSL4, INSL5, INSR, IPCEF1, IQGAP2, ISLR2, ISM1, IST1, ITGA11, ITGA2, ITGA5, ITGA6, ITGAM, ITGAV, ITGB2, ITGB5, ITGB6, ITGB7, ITGBL1, ITIH1, ITIH3, ITIH4, ITIH5, ITPA, ITPR1, JAM2, JAM3, JPT2, KAZALD1, KCTD5, KDR, KEL, KHK, KIAA0319, KIR2DL2, KIR2DS4, KIR3DL1, KIRREL2, KIT, KITLG, KLB, KLK1, KLK10, KLK11, KLK12, KLK13, KLK14, KLK15, KLK3, KLK4, KLK6, KLK7, KLK8, KLKB1, KLRD1, KLRK1, KRT18, KRT19, KRT5, KYAT1, KYNU, LACRT, LAG3, LAIR1, LAIR2, LAMA4, LAMB1, LAMP1, LAMP3, LAP3, LAT, LATS1, LAYN, LBP, LCAT, LCN15, LCP1, LDLR, LDLRAP1, LECT2, LEFTY2, LEP, LEPR, LGALS1, LGALS3, LGALS3BP, LGALS4, LGALS8, LGALS9, LGMN, LHB, LHPP, LIF, LIFR, LILRA2, LILRA3, LILRA5, LILRA6, LILRB1, LILRB2, LILRB4, LILRB5, LIPF, LMNB2, LMOD1, LONP1, LPA, LPCAT2, LPL, LPO, LRCH4, LRIG1, LRIG3, LRP11, LRPAP1, LRRC25, LRRC37A2, LRRC38, LRRFIP1, LRRN1, LRTM2, LSP1, LTA, LTA4H, LTB, LTBP2, LTBP3, LTBR, LUZP2, LXN, LY6D, LY75, LY9, LY96, LYAR, LYPD3, LYPD8, LYSMD3, LYVE1, LYZL2, LZTFL1, MAMDC2, MAN1A2, MANF, MANSC4, MAP2K1, MAP4K5, MAPK13, MAPK9, MAPKAPK2, MARCO, MASP1, MATN2, MATN3, MAVS, MAX, MBL2, MCAM, MCEE, MCFD2, MDGA1, MDH1, MECR, MEGF10, MEGF11, MEGF9, MELTF, MEP1A, MEP1B, MEPE, MERTK, METAP2, MFAP4, MFGE8, MGLL, MGMT, MIA, MICALL2, MILR1, MINDY1, MINK1, MITD1, MLN, MME, MMP1, MMP10, MMP12, MMP7, MMP8, MMP9, MMUT, MOCS2, MOG, MPHOSPH8, MPI, MPO, MSLN, MSMB, MSRA, MST1, MTHFSD, MTIF3, MTSS1, MTSS2, MTUS1, MUC13, MUC16, MUC2, MYBPC2, MYDGF, MYO9B, MYOC, MYOM3, MZB1, NAAA, NADK, NAGK, NAGPA, NAP1L4, NAPRT, NBL1, NCAM1, NCAM2, NCAN, NCR1, NCR3LG1, NCS1, NECTIN2, NECTIN4, NELL1, NELL2, NEO1, NEXN, NFASC, NFATC1, NFE2, NFKB1, NFKBIE, NFU1, NHERF1, NHERF2, NID1, NID2, NINJ1, NIT1, NMI, NOS1, NOS2, NOS3, NOTCH2, NPHS1, NPPB, NPTX1, NPTX2, NPTXR, NRCAM, NRP1, NRP2, NRTN, NT5C, NT5C3A, NT5E, NTF3, NTRK3, NUB1, NUCB2, NUDT15, NUDT16, NUDT2, NUDT5, NUMB, OBP2B, OCLN, ODAM, OGA, OGN, OLFM4, OMD, OMG, OMP, OPLAH, ORM1, OSCAR, OSM, OSMR, OSTN, OTOA, OXCT1, OXT, P4HB, PACS2, PADI2, PADI4, PAEP, PAG1, PALM, PALM2AKAP2, PAM, PAMR1, PAPPA, PARD3, PARK7, PARP1, PBK, PBLD, PBXIP1, PCBD1, PCBP2, PCDH17, PCDH7, PCDH9, PCDHB15, PCOLCE, PCSK7, PCSK9, PDCD1, PDCD1LG2, PDCD5, PDCD6, PDE5A, PDGFA, PDGFC, PDGFRA, PDIA3, PDIA4, PDIA5, PDZD2, PDZK1, PEAR1, PECR, PENK, PEPD, PER3, PF4, PFKFB2, PGA4, PGF, PGLYRP1, PGLYRP2, PGLYRP4, PHACTR2, PHLDB1, PI16, PI3, PIBF1, PIGR, PIK3AP1, PIK3IP1, PILRA, PILRB, PINLYP, PKD2, PKLR, PKN3, PLA2G15, PLA2G1B, PLA2G2A, PLA2G4A, PLAT, PLAUR, PLB1, PLCB2, PLEKHO1, PLIN3, PLSCR3, PLTP, PLXDC1, PLXDC2, PLXNA4, PLXNB2, PM20D1, PMM2, PMS1, PNLIPRP1, PNLIPRP2, PODXL, PODXL2, POMC, PON1, PON2, PON3, POSTN, PPCDC, PPIE, PPL, PPM1F, PPME1, PPP1R14A, PPP1R14D, PPP2R5A, PRAP1, PRDX1, PRDX2, PRDX3, PRDX6, PRELP, PRG2, PRG3, PRKAB1, PRKG1, PRND, PROC, PROCR, PROK1, PRR4, PRRT3, PRSS2, PRSS22, PRSS27, PRSS53, PRSS8, PRTFDC1, PRTG, PRTN3, PSAP, PSAPL1, PSCA, PSG1, PSMD5, PSMD9, PSME1, PSME2, PSMG4, PSRC1, PSTPIP2, PTGES2, PTGR1, PTPRB, PTPRF, PTPRH, PTPRK, PTPRM, PTPRN2, PTPRS, PTPRZ1, PTS, PTX3, PVALB, PVR, PXDNL, PXN, PYDC1, PYY, QDPR, QPCT, QSOX1, RAB11FIP3, RAB2B, RAB6A, RABEP1, RABEPK, RABGAP1L, RAD23B, RALB, RALY, RANBP1, RARRES1, RARRES2, RASSF2, RBM17, RBP1, RBP2, RBP7, RBPMS2, RECK, REEP4, REG1A, REG1B, REG3A, REG3G, REG4, RELT, REN, RET, RETN, RGMA, RGMB, RIDA, RIGI, RILP, RILPL2, RLN2, RNASE1, RNASE10, RNASE3, RNASE4, RNASE6, RNASEH2A, RNASET2, RNF149, RNF43, ROBO1, ROBO2, ROBO4, ROR1, RPA2, RPE, RPL14, RRM2, RRM2B, RSPO1, RSPO3, RTBDN, RTN4IP1, RTN4R, RWDD1, S100A11, S100A12, S100A13, S100A4, S100P, SAMD9L, SAT2, SAXO6, SBSN, SCAMP3, SCARA5, SCARB2, SCARF1, SCARF2, SCG3, SCGB1A1, SCGB3A1, SCGB3A2, SCGN, SCLY, SCN4B, SCP2, SCRG1, SCRN1, SCT, SDC1, SDC4, SDCCAG8, SDHB, SDK2, SEC31A, SEL1L, SELE, SELENOP, SELL, SELP, SEMA3F, SEMA6C, SEMA7A, SEPTIN8, SEPTIN9, SERPINA1, SERPINA11, SERPINA12, SERPINA3, SERPINA4, SERPINA5, SERPINA9, SERPINB1, SERPINB5, SERPINB6, SERPINB8, SERPINB9, SERPINE1, SERPINE2, SERPINF1, SERPINF2, SERPING1, SERPINH1, SERPINI1, SERPINI2, SESTD1, SETMAR, SEZ6, SEZ6L, SEZ6L2, SF3B4, SFRP1, SFRP4, SFTPA1, SFTPA2, SFTPD, SGSH, SH2B3, SH3BP1, SH3GLB2, SHBG, SHH, SHISA5, SHMT1, SHPK, SIAE, SIGLEC1, SIGLEC10, SIGLEC5, SIGLEC6, SIGLEC7, SIGLEC8, SIGLEC9, SIL1, SIRPA, SIRPB1, SIRT2, SKAP1, SLAMF6, SLAMF7, SLAMF8, SLC16A1, SLC27A4, SLC39A14, SLC39A5, SLC4A1, SLIT2, SLITRK1, SLITRK6, SLMAP, SLURP1, SMAD1, SMAD3, SMOC1, SMOC2, SMPD1, SMPD3, SMPDL3A, SNAP25, SNAP29, SNCA, SNCG, SNED1, SNX15, SNX18, SNX9, SOD2, SOD3, SORBS1, SORCS2, SORT1, SOST, SPAG1, SPARCL1, SPINK1, SPINK2, SPINK4, SPINK5, SPINK6, SPINK8, SPINT1, SPINT2, SPINT3, SPOCK1, SPON1, SPON2, SPP1, SPRED2, SPRR3, SPRY2, SPTLC1, SRP14, SSC4D, SSC5D, ST3GAL1, ST6GAL1, ST8SIA1, STAB2, STAT2, STC1, STC2, STK4, STX16, STX7, STX8, STXBP1, SUGP1, SULT1A1, SUMF2, SUSD2, SUSD4, SUSD5, SV2A, SWAP70, TACC3, TACSTD2, TAFA5, TARBP2, TBC1D17, TBC1D23, TBCA, TBCB, TBCC, TCL1A, TCN1, TCN2, TCTN3, TDP1, TDRKH, TEF, TEK, TEX101, TF, TFF1, TFF2, TFPI, TFPI2, TFRC, TG, TGFA, TGFB1, TGFB2, TGFBI, TGFBR2, TGFBR3, TGM2, TGOLN2, THBD, THBS2, THBS4, THOP1, THPO, THTPA, THY1, TIE1, TIGAR, TIGIT, TIMD4, TIMM10, TIMP2, TIMP3, TIMP4, TIPE2, TK1, TLR1, TLR3, TLR4, TMED8, TMEM106A, TMEM132A, TMEM25, TMPRSS11D, TMPRSS15, TMPRSS5, TNC, TNFAIP8, TNFRSF10A, TNFRSF10B, TNFRSF11A, TNFRSF11B, TNFRSF12A, TNFRSF13B, TNFRSF13C, TNFRSF14, TNFRSF17, TNFRSF19, TNFRSF1A, TNFRSF1B, TNFRSF4, TNFRSF6B, TNFRSF8, TNFRSF9, TNFSF10, TNFSF11, TNFSF12, TNFSF13, TNFSF13B, TNFSF14, TNFSF8, TNIP1, TNR, TNXB, TOP2B, TOR1AIP1, TP53, TP53I3, TPK1, TPMT, TPPP3, TPSD1, TRDMT1, TREH, TREML2, TRIM25, TRIM40, TRIM5, TRIM58, TSC22D1, TSPAN15, TSPAN8, TSPYL1, TST, TTF2, TTR, TWF2, TXNDC15, TXNDC5, TXNDC9, TYMP, TYRO3, TYRP1, UBE2L6, ULBP2, UMOD, UNC5D, UROD, UROS, USP28, USP8, UXS1, VAMP5, VAMP8, VASH1, VASN, VAT1, VAV3, VCAM1, VCAN, VEGFA, VEGFB, VGF, VIT, VMO1, VNN1, VNN2, VPS4B, VSIG10, VSIG10L, VSIG2, VSIR, VSNL1, VSTM1, VSTM2L, VTCN1, VTI1A, VWC2L, VWF, WARS1, WASF1, WASHC3, WFDC1, WFDC12, WFDC2, WFIKKN1, WFIKKN2, WIF1, WNT9A, WWP2, XCL1, XRCC4, YAP1, YES1, YJU2, YOD1, ZBP1, ZBTB16, ZBTB17, ZFYVE19, ZP3, ZPR1

Column: 44161_2024_545_MOESM2_ESM.xlsx-Table_14-Table_14_Druggability_of_proteins_of_interest; 44161_2024_545_MOESM2_ESM.xlsx-Table_14-Unnamed_9
Genes (46): ABO, ACOX1, ADAM15, APOE, APOH, ATP6V1G2, BNIP3L, C1R, CD207, CDKN1A, CEACAM19, CELSR2, CFB, COL4A1, CTSS, DAG1, ERN1, FES, FGF5, FKBP1B, FURIN, GGT5, GPA33, HYOU1, IFNGR2, IL6R, ING1, KIAA0319, LAYN, LMOD1, LPA, LRRC37A2, MMP12, MST1, PBXIP1, PCSK9, PGF, PROCR, SH2B3, SIL1, TFF1, TGFB1, TP53, VAMP5, VAMP8, ZPR1

Column: 44161_2024_545_MOESM2_ESM.xlsx-Table_15-Table_15_Proteins_of_interest_for_CVD_that_were_also_associated_with_intima-media_thickness_IMT_or_carotid_artery_plaque_at_p_0_05_by_MR
Genes (12): APOE, CEACAM19, CELSR2, DAG1, FES, FGF5, KIAA0319, LAYN, LPA, PCSK9, PGF, TP53

Column: 44161_2024_545_MOESM3_ESM.xlsx-Source_Data_Figure_3-Colocalization_analysis_of_proteins_of_interest_and_CVD_outcomes
Genes (47): ABO, ACOX1, ADAM15, APOE, APOH, ATP6V1G2, BNIP3L, C1R, CD207, CDKN1A, CEACAM19, CELSR2, CFB, COL4A1, CTSS, DAG1, ERN1, FES, FGF5, FKBP1B, FURIN, GGT5, GPA33, HYOU1, IFNGR2, IL6R, ING1, KIAA0319, LAYN, LMOD1, LPA, LRRC37A2, MMP12, MST1, PBXIP1, PCSK9, PECAM1, PGF, PROCR, SH2B3, SIL1, TFF1, TGFB1, TP53, VAMP5, VAMP8, ZPR1

Column: 44161_2024_545_MOESM4_ESM.csv--Protein
Genes (23): ADAM15, APOH, CD207, CDKN1A, COL4A1, CTSS, DAG1, FGF5, FURIN, GGT5, GPA33, HYOU1, IFNGR2, IL6R, LAYN, MMP12, PCSK9, PECAM1, PGF, SH2B3, TFF1, TGFB1, VAMP5
